Paper: PMC10746536
Source: Rummagene, which extracts columns of genes from supplementary tables. Genes are given as human symbols even where the study used another organism, and not in the table's order.

Column: mmc2.xlsx-Table_S1-Unnamed_1; mmc2.xlsx-Table_S1-Unnamed_2
Caption: the integrated transcriptomic analysis of CD34+CD90+CD45RA−CD66e+/CD34+CD90+CD45RA−CD66e−/CD34+CD90+CD45RA−/CD34+ cells from CB. (For related gene list, see **Table S1**)  Table S1. Gene list of hematopoietic subsets, related to Figure 3A
Genes (113): ENO1 MEF2D H1-2 AVP CD69 PRKCH FOSB HSPA8 SLC25A6 H1-0 HLA-DRA ARHGDIB FOS HLA-E TRIM24 ELOVL5 YBX1 JUNB JUND RHOG PBXIP1 TMSB10 ACTG1 KLF2 NDUFS5 TMSB4X GNA12 KLF10 AHNAK CSRNP1 SLC25A5 POLR1F DEPTOR MIDEAS CCNG1 FAM117A PFN1 CD74 SNX9 CLIC1 WBP1 RUNX3 TNFAIP3 BTG2 RNF130 PPP1R16B HLA-DRB5 HSP90AB1 EEF1B2 TARBP1 GAPDH TIMP3 ELF1 GATA2 SERPINB1 TMA7 JUN HMGA1 WDR45B CDK6 H1-10 MEX3B ZFP36 IRF2BPL PRSS57 H2BC12 EIF4B TMEM123 MFAP4 DUSP10 PLK3 LGALS1 GADD45B ANXA5 FTL HSP90AA1 H2AC20 ACTB AKAP17A CHCHD2 ARL4C HPGDS C19orf53 CD83 SF3B1 EGR1 GPX1 EDF1 MT2A HES1 MIDN APEX1 RHOA NR4A1 RGS1 HNRNPA1 CD53 UBL7 TRAF4 DUSP2 LCP1 RHBDD2 FBL IGLL1 KLF6 ANP32B CDKN1A CKB DUSP1 NPM1 BTF3 MSN AMPD2

Column: mmc3.xlsx-Table_S2-Table_S2_Signature_gene_set_associated_with_lineage_scores_related_to_Figure_3b
Caption: scores were an average expression of lineage_HSC−score gene sets. (For related gene list, see **Table S2**)  Table S2. Signature gene set associated with lineage scores, related to Figure 3B
Genes (124): DEFA4 EPHX2 KIF11 SLC22A17 HMMR CEP112 THY1 ECHDC2 AHRR TTLL7 FGD2 SCN8A ZNF467 CDA SHTN1 KIF15 AZU1 FGF20 UBE2C PARPBP CCNF LY6H KIFC1 NCAPG CDCA3 AVP CDC25B ACOX2 PRC1 AURKA FAM20C PDE10A FGFR3 ACVRL1 CFH CHD5 PROCR FANCD2 NUSAP1 PREX2 CDC20 SELENOM TMOD1 DLGAP5 SPP1 CLEC9A CTSG MYL9 PTGR1 IFI30 AURKB CCDC42 TRPM4 TUBA4A WFS1 FXYD6 EXOC3L4 HLA-DMB SYNE3 TNFRSF4 PSRC1 H3C8 ADA2 CLEC7A MAP3K6 BSX NRBP2 RRAS ADCY4 HLF GIMAP4 CENPA TMEM8B SIRPA NTN5 GLI2 STAB1 CYSTM1 RAB31 DEFA1 CMTM8 TNFRSF25 DHFR KLHDC8B JAML GASK1B LRRC32 HJURP DMKN CDH7 ID1 EVA1C IER3 ANXA3 KLF5 FKBP9 LYZ CEP15 BEX1 F12 MPDZ ST8SIA1 H3C2 KIF2C PPP1R13B MAF MECOM PRDM16 DBNDD1 LY6G5C BEX5 SLC26A11 NCKAP1 CEACAM1 MYCT1 ACACB SNAP25 E2F2 UCHL1 ASF1B C19orf33 CAVIN1 CNTNAP1 H3C14

Column: mmc3.xlsx-Table_S2-Unnamed_1
Caption: scores were an average expression of lineage_HSC−score gene sets. (For related gene list, see **Table S2**)  Table S2. Signature gene set associated with lineage scores, related to Figure 3B
Genes (45): BEX5 PDE4DIP SETBP1 ALDH1A1 CRHBP PIK3IP1 LAG3 DUSP3 MECOM PROCR CAPN7 ESAM KLF5 ANXA7 SORL1 HMGA2 TNFSF10 PDGFC FXYD6 GBP2 MCTP1 CFH GASK1B PLOD2 F11R SFXN3 DST TFPI EMCN ANKRD6 ANXA3 MEIS1 MPDZ PRELID2 PREX2 MYCT1 SLC7A8 ATP1B1 IL6ST VSIR HOPX NECTIN2 AVP NLRP1 SKAP1

Column: mmc3.xlsx-Table_S2-Unnamed_2
Caption: scores were an average expression of lineage_HSC−score gene sets. (For related gene list, see **Table S2**)  Table S2. Signature gene set associated with lineage scores, related to Figure 3B
Genes (49): ZBTB16 KLF1 SPTBN2 CTNNBL1 SLC2A1 GATA1 MCTP1 S100A4 ICA1 VSTM1 PLIN2 DTD1 PRKAR2B GYPB KIT PDZK1IP1 MGLL DALRD3 NMNAT3 SORD KCNH2 STEAP3 UROD TAL1 PKIG PIEZO2 GDPD1 EMP3 ANK1 TPM1 CD40LG NAALAD2 HSPB6 HMBS MICAL2 STXBP5 APOC1 CNRIP1 ADD2 CPB1 FHL2 CRYM NTRK1 DHRS9 TFR2 ITPKA ARHGAP6 ABCC4 PLOD2

Column: mmc3.xlsx-Table_S2-Unnamed_3
Caption: scores were an average expression of lineage_HSC−score gene sets. (For related gene list, see **Table S2**)  Table S2. Signature gene set associated with lineage scores, related to Figure 3B
Genes (48): NLRP1 SLC44A4 GBP2 TARBP1 B2M ACY3 SCRN1 PAQR8 MLKL ARHGEF10 TMEM200A SFXN3 TNFAIP2 SETBP1 AMY1A RPS27L LTB IQGAP2 TNFRSF4 DUSP3 RUNX2 HLX KPNA6 PYGL GOLGA6A HOPX LPIN1 BAALC CEP85L MN1 PACSIN1 SPNS3 TMSB4X JAML PRAM1 SDK2 KCNK17 CYTH4 ZNF445 PPP1R16B STRIP2 VSIR ZNF430 SCN3A CD44 LILRB3 S100Z RBM38

Column: mmc3.xlsx-Table_S2-Unnamed_4
Caption: scores were an average expression of lineage_HSC−score gene sets. (For related gene list, see **Table S2**)  Table S2. Signature gene set associated with lineage scores, related to Figure 3B
Genes (47): SLPI DALRD3 AZU1 MS4A3 TMEM176B MGLL CITED4 TRH GPM6B NAALADL1 CFD TPPP3 MPO LYZ PRTN3 HOMER3 PYGL AHNAK CEBPD LILRB4 MNDA ASAH1 NKG7 LDLRAD2 RNASE3 GBP5 SHD KCNE5 TAOK3 CIMAP1B MAGI3 C1QTNF4 CST7 LRMDA KBTBD11 RAB32 TOP1MT CCL3 SPNS3 FLT3 GYPC CEBPA CSF1R CEACAM4 ELANE PRAM1 ADAM15
